Paper: PMC11726116
Source: Rummagene, which extracts columns of genes from supplementary tables. Genes are given as human symbols even where the study used another organism, and not in the table's order.

Column: MGG3-13-e70054-s001.docx-1-Gene
Genes (6): TMEM163 SLC37A4 ABL1 NPFFR2 RYK CBFA2T3

Column: MGG3-13-e70054-s001.docx-2-Gene
Genes (9): BAX BCL2 SLC37A4 ATF4 GAPDH DDIT3 CASP3 HSPA5 CASP7
